Gene lists read by software from the paper's tables and supplementary files (Rummagene). Names were converted to human gene symbols, whatever the organism studied; row order is not kept.

Genes (5): LOX PRKG1 MYLK MYH11 ACTA2
Column: jcm-14-06993.nxml-Table_2-Gene

Paper: PMC12524484
